Gene lists read by software from the paper's tables and supplementary files (Rummagene). Names were converted to human gene symbols, whatever the organism studied; row order is not kept.

Genes (1310): PHF3 RPL3 NCAM1 SEC31A CS PON2 ABCA8 CYB5R1 TOB2 ACTA1 ATP8A1 MT1X TOMM7 AXL PABPN1 HLA-A USP53 DDR2 TRIM56 HNRNPK MYL1 RPS13 MYO1F GRIP2 RPS3A CDH5 TMEM38B MRC2 H3-3B ABCA9 SRSF10 ASB2 PTEN EEF2K PREPL TNNC2 G0S2 GLUL INPP4B EIF4A2 MBNL1 NACA SRSF7 SPRY1 SPARCL1 HMGB1 NFIA SPTB TMOD1 ANO5 VPS13D NBEAL1 TESC COX5B NOTCH2 UQCRC1 BIN1 CHD9 PIK3R1 PMP22 EIF1 S100A1 TMEM150A ST3GAL1 MYH2 CD74 MT-ND1 LMOD2 ROBO4 PCDH9 STIM1 SLC7A6 CERCAM P4HA1 SLC25A3 YBX3 ABRA TSC22D3 ANK3 PNN ABI3BP RHOBTB1 NPDC1 WNK1 DDX17 NOTCH3 RPS9 C3 RACK1 NFIC SPG7 IL10RA KTN1 MED28 RPS16 ACKR3 MCF2L SPTAN1 SRPX2 DOCK4 PTGDS GLG1 TRIM63 DDX51 MAX HSP90AB1 COBLL1 FLNA HNRNPR RPL23A PLXDC2 ZBTB20 PRKG1 VEGFA NFIB RPL29 FBLN5 RPUSD4 FBN1 DYNC1H1 CD59 RPS5 PRRX1 AQP1 RPS4X HNRNPM RPL13 CILP GGT7 ZNF493 ARHGAP17 RBFOX1 SRRM1 IGF1 DGKZ BCL6 CLTCL1 NFE2L1 SYNPO2 BAZ2B SH3PXD2B ETFDH NDRG2 TNXB RAPH1 TMEM38A DCBLD1 TNS2 CPT1C UBE2D1 TFPI RPS2 SLC2A4 PFDN5 SRSF5 REX1BD MT-CO2 NCOA3 SLCO2B1 TBC1D4 TIMP3 LDB2 BLTP1 HHATL RPLP2 UAP1 ZEB1 CD63 RPL37 GYS1 CD99 ATP1A2 PPFIBP1 TTC14 NCOR2 FOXN3 GAS6 PTK2 SH3RF1 PLEC CPED1 MARK3 CLIP1 UACA TUT4 UBE2K ATRX MYO1B CNBP HIF3A GREB1L SELENOP RIMKLB NR2C1 CD248 AKAP9 MLXIP CNOT12 SLC38A3 NPEPPS ARHGAP18 RPS15A FHL1 STARD9 DAAM2 PDLIM5 CPSF4 YPEL2 SCARB2 NHSL1 MYO18B CEP85 PECAM1 RPL8 CALCOCO2 JSRP1 SNX29 CRISPLD2 HSPB8 COL4A5 ADAM33 EXOC6 SGCA SVIL ENGASE ACTN4 MTSS1 PHKB PAM MED14 ID1 COQ10A POGZ LRRFIP1 XIRP2 MT-ND4 LSP1 RPL32 HIPK2 PDLIM7 SRSF11 FNIP1 SLC25A12 PRKAA2 RPS23 HOOK2 PDE4D ACE CXCL14 ADGRA3 DDX52 PLA2G4C CUTC SLC36A2 FHOD3 DICER1 NDUFB9 ARHGAP4 RPL21 AGL NFAT5 CENPC IRAG1 SHANK3 B2M ALDOA TMEM131L THRB EPAS1 ZRANB2 DAG1 MPHOSPH8 COL5A1 MRTFB NES GOLGB1 TNFAIP2 MAF RIPOR3 PLXDC1 EGFLAM WIPI1 ITGA11 FLT1 PFKFB2 LRP1 PAPOLA TTC3 PEAK1 ILF3 DENND3 ENO3 SERF2 PTPRM DDX46 HDAC4 TMEM259 COL4A1 IFFO1 AHI1 MGLL PCNT RPL41 ATP5MC3 DCBLD2 VCL DBN1 RNPS1 NEXN MYLK2 TPM4 LPIN1 EYA4 UCP3 SLC19A2 FZD4 QKI USP13 ACTN2 HDAC7 BLCAP ATOSA COQ9 CNKSR3 ACACB CCPG1 ARPP21 RNASE1 ANKRD36C TECRL LPP MEF2C RPL39 BCAM CPE HERC2 CREBZF MAML2 RC3H1 TPI1 MS4A6A AOPEP TMSB10 PKD1L1 MYOZ2 MYL11 SLN BTG2 NUMA1 U2SURP ARAP3 GNG11 MLXIPL RNPC3 TNIK PERM1 IFITM3 FCGRT PATJ TINAGL1 CHD2 LONP2 PRRC2C CLMN MICU1 SIX1 HP1BP3 IBA57 ANXA2 PPM1B TRIM71 ARPP19 EEF1A2 REEP2 RNF144B CFL2 COL3A1 CFD NEK10 PGAM2 RAD23A BDP1 LAMC1 ASB5 SMTN LMOD3 F8 TPT1 ACAT1 RNASE11 JMJD1C SOX6 FNBP4 ANKRD10 PHLDB1 UTRN AKAP6 EEF1A1 KIF21A CCN5 HSPB6 CDC37 OPHN1 CAVIN1 CDC34 PHKA1 PCOLCE RPL19 RNF213 CD93 PLIN5 TPM1 DENND2B LMO7 PIK3R3 STAB1 TBCD HOMER1 EPB41L3 LRP12 OBSCN FAU ACTG1 ARIH2 SRL NEDD4 FBP2 COX6A2 STAC3 COL1A2 SNRNP70 RBM5 DPT LIMA1 SYNE2 ITGA1 CD46 SLC1A3 ACTN3 HADH GMPR XPO4 POLR3G TMEM52 NME3 SMG1 ABLIM1 LTBP3 TCAP TPD52L1 SELENOW LRRFIP2 MT-CO1 MMP2 AHNAK MT-CO3 ADCY4 PSAP TMEM131 SFPQ RBM24 SF3A3 CLCN1 UBAC1 EGFL7 MYOT GSTK1 HBB MAP4 CXCL12 OSBPL7 RPL36 MS4A7 TNFSF10 MYL2 TBX2 KMT2A MSI2 MT-ND5 EWSR1 MON2 ADSS1 FAP UGP2 SMYD1 RPL37A SASH1 IL17D CFLAR EGLN1 MYL3 CELF2 RPS26 RERE COL4A2 STX7 UPF3A CAST XPNPEP3 TBC1D8 CTTN FSD2 ENG SLC29A2 FSTL1 USP54 GPI ITSN2 AKAP13 ITGA6 PDE7A ZFP36L1 RPS29 MSS51 RPL9 ACOT11 MALT1 DDX5 ADCY2 ANO6 SMARCD3 TIA1 ARGLU1 ITM2B EPS8 RBM17 NFASC ARHGAP10 GPAT3 LDB3 SPPL2A TCEA3 JPH2 LAMB2 SCML1 GPSM2 GAPDH SPATS2L IFT25 MACF1 PI16 ADGRF5 SEMA6C MTLN PTMS SLC25A4 NEURL1B DAPK2 RPS24 PDGFRB TNNT1 MNAT1 RPS14 TNKS2 CCDC141 RPL34 ARHGEF7 ZNF106 ITGA7 ZBTB16 LPL MYBPC2 ADAMTS10 PDE4DIP MLLT6 RPLP0 ANKRD11 EGFR VPS13C MDM2 LRRC39 PDGFRA MAT2A FABP5 TBC1D12 EEF2 ANXA5 SF3B6 MT-ND3 WARS1 FADS3 SELENBP1 NEGR1 PTPRC MT-ND6 UQCRQ CDH15 SLC20A2 SPEG ADAR TLN2 NEDD9 RPS3 RHOBTB3 TCF25 APOE PACSIN3 DIAPH2 PPP1R27 NUDT4 RGS5 PHKG1 AFAP1L1 MFAP5 PAG1 ANAPC5 HRC UBA2 LDHA IGFBP7 FGD4 SLC7A2 VPS13A SPARC CALM1 FGFR1 SECISBP2 ATP5F1E LAMA5 SMURF2 ATP5F1A DTX3 TXLNB CHCHD10 TTC1 ITPR2 UQCR10 RBM25 PPP1R12A DIPK2B CTNNB1 APOBEC2 RFTN1 NR4A1 OSBPL9 TET2 YBX1 NID1 ABCC5 GNAS CORO6 TLE4 CYTH4 NOVA1 DOCK6 CALD1 S100A4 SAMHD1 PODXL SVEP1 AFDN TP63 CLCN5 PM20D2 RPS12 RPL28 TTN MDM4 OAZ1 PHACTR2 MYH7 HLA-B GPATCH8 JAG1 OGT MYL12A TGFBR3 EGF HSPB7 RPL35 SMTNL2 MYO9A HIGD1B SEMA3C B3GALNT2 FBXW7 RALGAPA2 CADM2 LYPLA1 CAMK2B MYH9 RPS25 SLMAP LENG8 SF1 RPS6 RPS7 TXNL1 RPS18 SLC25A36 CELF1 CIMIP2B USO1 IDH2 AGAP2 TRIO C10orf71 LIMCH1 FLNC DGLUCY MYOM3 PYGM DDX39B TPM2 PRMT2 PRKAG3 ENOSF1 GSTM2 LGR5 FRMD4B CHCHD3 SCN4A PLAC9 DOCK5 RPL7A EVI2B ABCA6 FUS HLA-DRB1 GAS2 TTC17 TRDN CSRP3 KLHL40 DDX54 BOC TNS1 SYNM TXNIP CRYAB RPL11 ID3 LUC7L DCN NR3C1 ANKRD39 PTPN3 CALCOCO1 PID1 LIMS2 C1orf21 SMAD3 APP GFM1 FGFR4 MB SMCHD1 CDH13 ARHGAP21 KLF2 TRIM72 LHFPL6 FERMT2 ARHGEF15 LILRB5 SH3D19 SGIP1 ADAMTS5 ITGB6 EEF1B2 VIT ARHGAP24 TNK2 TBC1D1 PTGIS ATP2A2 RPL3L SPAG9 UBC WASF2 TRIM7 FBLN2 LRRC2 NDUFV1 CAMK2D TRIM54 ZEB2 CIRBP MYL6 CAPN2 COXFA4 USP6 PABPC1 DOCK9 NKTR PHF20L1 NHERF2 COL18A1 MYF6 EIF3K MDH1 ACAP3 DTNA UVRAG CLIC5 EMCN NBPF26 DNM1 MYLK4 GOT1 ART3 FXYD1 SLC29A1 RAPGEF3 MICAL3 MAU2 MCAM HLA-F ALPK2 PXDN ADAM15 PFKM CAND2 SETD5 EEA1 PPARGC1A IQGAP1 CACNA2D1 ADAMTSL4 PTPRG VWF AHNAK2 SUN1 FILIP1L RCSD1 NAV1 PARP14 BMP5 ATP1B1 WSB1 ITGB1 THBS4 SAR1B LGALS1 MAP1LC3A ATP5F1D EIF4E2 MYBPC1 APBB2 RPS27 COL5A3 SMOC2 ATM CCDC88A ARHGAP29 RYR1 GPBP1 RBMS1 ZNF831 PLXND1 DCLK1 RUFY3 HMCN2 CDC42BPA ZSCAN30 GPRIN3 VPS8 ERICH1 ANKRD36 PTPRA PTPRB ILK NR2F2 BDH2 SPTBN1 XAF1 UBE2G2 COL6A1 FRYL DEPTOR ARPC2 PSTPIP2 MIA2 FMO2 CCNL2 JAK2 CDK5RAP3 RPL18A CTNNA3 ADD1 STX16 NT5C2 TIMP2 TRIM55 HGSNAT ETS1 CD55 VWA8 LAMA4 TEAD1 ADH1B NELFCD ARHGEF1 OSBPL6 FILIP1 SAT1 GPD1 ENTREP1 VCAN EFEMP1 COX6B1 UNC13B DST NEB RPS21 ECHDC2 ROCK1 OGA RPL24 KLF6 ERC2 PABPC4 SERPINF1 N4BP2L2 IFI27 TNNI2 ACADVL UBFD1 CAPN3 SPATA6 SESN1 MYCBP2 CACNB1 PKIA HSPB1 PPP3CB MYOM2 ANKRD12 DGKD TRIP10 RPL6 PHYKPL KMT2E CBLB ABCA5 ASB10 MXRA8 FTH1 EZH1 GFPT2 ABCA10 CASQ1 SCARA5 SEC14L1 CLK4 CKM PREX2 JUN KAT6B PFN2 KCNMA1 FLNB MYH11 CRIP2 IGFBP6 ARID5B NOTCH4 ATP5MC2 PKN2 IGFBP4 CD34 COL1A1 PLCD4 ARID4B AFF1 G3BP2 COX5A COQ8A NNT MRC1 SYNE1 COL12A1 SMTNL1 CEP85L ANKRD2 APOD DPH6 TRIM22 RBM6 ADAP2 LARP4 PLAGL1 CLIP4 LTBP4 FHL3 GABARAPL1 VPS36 UQCRB TCF4 MBNL2 FNBP1L CMYA5 CKMT2 PGK1 DNAJC7 ESRRG MAP1B PNISR NPIPB5 GSN KIAA1217 EHBP1L1 ESAM FKBP5 CRYBG3 HNRNPDL RAPGEF1 PLEKHG3 DDX53 ENTPD6 MYOC RSRP1 GRK5 COX7A1 RPS8 CTNND1 OLFML2B HTRA3 DMTF1 DMD BTNL9 RBPMS KIF1C FN1 SPON2 MYOZ1 MYL9 LGALS3 ADGRD1 MUC3A HSP90B1 PCOLCE2 TJP1 PALMD ACTB ATP2A1 ABLIM3 IL6ST COX7C ACSS2 A2M MYO10 MAP2K6 PCMTD1 RPS28 HOOK3 AMPD1 COX7B XPNPEP2 SACS SENP6 VIM PGM1 SLC47A1 CCNL1 PHTF2 FGD2 MAPT FHIP1A RPL14 ANKRD9 RNF115 MME TIAL1 UQCRC2 DLGAP4 MYOM1 MYLK3 PKD1 CIITA NRP1 PLPP3 KLHL41 CPM GBE1 BEST3 DYNC1LI2 EPB41L2 SREK1 NPHP1 PKM CCDC80 PKDCC TACC2 ZFR FEZ2 MT-CYB PPP3CC MICAL1 MT-ND2 FABP4 ANXA3 SCN7A ARHGEF17 MYH7B COL6A2 MKLN1 CD36 PER3 MYO18A TGFBR2 MT-ATP8 MYH1 LAMA2 CAP2 MAP3K20 SUGP2 MLIP NDUFB10 MT-ATP6 DYSF PPP1R12B ITIH5 PDLIM3 MBP COX6C RRBP1 MGP TAOK2 RET PSME4 FBXO40 MFGE8 CARD8 TPCN1 LRP11 RPL30 CA3 BST2 SLC38A2 ACIN1 SERPING1 IFRD1 SF3B1 GJC1 HADHB LAMB1 RYR3 CLDN5 MMP21 COL5A2 ASB8 SDC2 CARNS1 RPL10A LIFR TIE1 HNRNPH1 JPH1 ATP2B1 ARHGEF12 GAS7 PNRC1 DIAPH1 TNNT3 UQCR11 SPECC1 RSRC2 SPSB3 RUNX1T1 KALRN PAX7 ANKRD44 ATP2B2 ZFP36L2 ZNF83 ANO1 PPP2R3B TRIM73 PTP4A3 ODF2L RGMA CSDE1 PDK4 MSRB3 NDUFS7 CAV1 EEF1D NAA80 COL6A3 SLC16A10 SLC16A12 CREB5 MRPS25 RBM33 SORBS1 STOM MEF2A GUCY1A2 TNNC1 TPM3 ASAH1 EBF2 MT-ND4L FRMD3 ALPK3 RASAL2 RBPJ COLGALT2 RASSF4 DLC1 RPLP1 PCSK7 BCLAF1 PCM1 RPS27A ATP5F1B FBXO32 PXDNL CAVIN4 LARS1 CYTH1 JAK1 STAT3 TMED4 RCOR3 CYP4B1 PALLD LTBP2 ADD3 FRY ICE2 CFH RPL12 IGFBP5 DSE ABCC9 TAF1D RPL18 NRAP MYOZ3 C1S C1R RPS15 DIP2A KIF1B SLC1A7 GTF3C1 ATP2B4 PDCD6IP PXN ASB15 DES SRPK3 RPL10 SMG5 RETREG1 RHOA HLA-E SGCD DAB2 ACSL3 RNF144A SYPL2 TACC1 S100A6 VPS13B PRG4 RRAD ATP1B4 CALCR STEAP4 FOXP2 ANK1 MYPN MPRIP CST3 RBFOX2 TSC22D1 HMCN1 RPS19 COL4A3 PPP1R3C LMCD1 TMSB4X GAMT HSPG2 TNNI1 PACSIN2 PPP1R3A TPR PPDPFL RPL22 NUCLEOLIN DENND2C CACNA1S GUCY1B1 OPTN KLC1 COL4A4 PODN AHCYL1 RPL13A SON FNDC3B COPS5 AQP7 PTMA HERC1 ACTA2 UBE2G1 COX4I1 CSF1R RASA4 HLA-C EIF4G2 EPS15L1 COL15A1 ANKRD23 ASPH
Column: Table_2.xlsx-Figure_1F-Unnamed_0

Genes (1274): IL10RA SLC29A2 MAPT LRRC39 RETREG1 RPS24 FLNA SCN7A G3BP2 SVIL EPB41L2 CRYAB PDGFRB RPL29 VPS13B SLC19A2 ADCY2 DENND2C MALT1 PFN2 ITGB6 MYOM1 CASQ1 DTX3 UAP1 TIMP2 OPHN1 MT-ND3 TESC NR2F2 COL3A1 CSF1R ALPK2 ASB10 TNNC2 ACOT11 EEF2K RNF213 ARHGAP29 CDC42BPA COX4I1 FNBP4 CD63 MYO18A OBSCN MYO1F ACIN1 TMOD1 PODN GRK5 TNK2 TNNT3 RBM5 TIE1 DMD APP COLGALT2 PXDNL TXNL1 TRIP10 RFTN1 MTSS1 AKAP6 FOXP2 ATP5F1A PARP14 ANXA5 VWF AQP1 CST3 SF3B1 CDK5RAP3 RET SASH1 CLCN1 PPFIBP1 RNPC3 SUGP2 KMT2A PXN COQ8A RPL3L MYLK2 TPI1 EPS15L1 PREPL G0S2 KLF2 ITGA1 PPP1R3C NR4A1 RPS15A PLAGL1 TLE4 GABARAPL1 DENND3 MAT2A PMP22 ITGA6 ATP5F1B NFASC APOD NPEPPS ACTA1 PGK1 STEAP4 TTC17 TCF25 PTPRC ACAT1 GNAS ADGRA3 ANKRD12 HERC1 PKM ATOSA COX6B1 MSRB3 CD36 HMCN1 JSRP1 ZSCAN30 ATRX ABCA6 MLIP TMSB10 MDH1 PKIA RPL30 ITGA7 SNRNP70 CIITA FBXO40 USP53 MYCBP2 MME PTMS MYPN ST3GAL1 HMCN2 DGKD ASAH1 PPP1R12B TRDN SH3RF1 GPBP1 SECISBP2 PTMA MYL9 UPF3A SGCA PM20D2 COL6A2 RAPGEF3 RPL9 ADAP2 LAMA4 OPTN DDX39B COL18A1 VCL HMGB1 BTNL9 PPDPFL ABCA8 RPS28 UACA EHBP1L1 TRIM7 ATP5MC3 MYF6 SRRM1 SMTNL1 IFRD1 BST2 RPLP2 TTC3 IGF1 ACSS2 RBM33 VPS36 DYNC1H1 RPL7A TEAD1 HIF3A RPL12 ITSN2 ANKRD39 ATP2A1 EEF1A1 CHD2 ATP5F1E OGA GPD1 EIF4E2 LRP1 PACSIN3 NOTCH3 H3-3B RBM6 PKD1 PLIN5 S100A1 SMCHD1 ENOSF1 TRIM63 TPCN1 SLCO2B1 UBE2D1 MT-ND6 ITIH5 UBE2G1 PDLIM5 HNRNPM ENTREP1 ABCA9 NEK10 EIF3K CD93 LONP2 WNK1 RHOBTB3 TPT1 SGIP1 VEGFA MYOC PLXDC2 NR2C1 HOMER1 PDE4D IL6ST ESRRG RPL10 SLC47A1 FRMD4B LPP SLC38A2 ANO6 TMEM52 NCOR2 HSPB7 CNBP PDLIM3 SPARC ARIH2 RPL22 CS PRKAA2 SPAG9 SERF2 YPEL2 RNF115 COQ9 MYH7 APBB2 KLHL41 ZBTB16 TFPI SAT1 ARHGEF1 HSPG2 ITM2B USP13 SPON2 EEF1B2 MPRIP ALPK3 LIMS2 LTBP3 LAMC1 ANO1 HNRNPR ID3 CCDC141 UCP3 USP6 TBC1D1 IGFBP5 DOCK5 CNOT12 SLC25A3 XPO4 MT-ND4 PDE7A ACADVL ARAP3 MAU2 SNX29 SLC25A12 SRPK3 SELENBP1 PLEC LAMA2 ACSL3 AOPEP ANK1 RBPJ B3GALNT2 UQCRC1 MKLN1 FLNC CUTC PHKG1 PPP1R27 FEZ2 ITGB1 MACF1 BCAM MAP4 JUN FSD2 PSAP HLA-F C1S ENG ANK3 FABP5 ACAP3 RAPH1 KAT6B FHIP1A CSRP3 THRB NUDT4 SLC2A4 PSME4 SMYD1 TRIM72 FNDC3B ANAPC5 ARHGAP18 ECHDC2 ANKRD2 INPP4B TOB2 FMO2 HP1BP3 COL6A3 GAPDH TACC1 RHOA LGALS1 ADGRD1 SCARA5 SEC31A ARGLU1 N4BP2L2 RPL8 GOT1 RUNX1T1 UQCR11 NCAM1 KCNMA1 KLHL40 ANKRD9 FABP4 SPATA6 SRPX2 EWSR1 HGSNAT PRKAG3 MYLK4 EYA4 CD46 SPSB3 DYNC1LI2 PAG1 TNIK CRISPLD2 MYLK3 RNF144A MON2 U2SURP CCDC88A SRSF7 RPL14 FTH1 TP63 PDCD6IP FBLN5 ETFDH MYH7B RPS9 CEP85 DYSF GUCY1A2 OSBPL7 CIRBP CD248 FRY HLA-DRB1 TIA1 EZH1 LGALS3 QKI NACA SYNM FHL3 COXFA4 PHYKPL XAF1 MAX IQGAP1 ROBO4 TINAGL1 LGR5 GPRIN3 SPECC1 ARHGAP24 RASSF4 RBMS1 TPM4 EGFR SOX6 PCOLCE NPHP1 MICAL3 ARHGAP4 NUMA1 DTNA MRC1 ARID4B DPH6 MAP3K20 CKMT2 RPL11 ACKR3 FBXO32 EGF GOLGB1 RALGAPA2 CDH5 KALRN RIPOR3 PIK3R1 TPD52L1 ABCC9 KTN1 COL4A5 IGFBP7 NRP1 LTBP2 CFD RERE PRG4 FHL1 EGFL7 MYO10 MGLL FGD4 VWA8 CCNL1 MT1X MAF PHF20L1 SFPQ PLCD4 SEMA6C CREBZF ATP1B4 MYH1 COL1A1 RPS7 ACACB PCMTD1 RBM17 SRL ADAR FLNB RPL18 AHNAK MYO18B UQCR10 TBX2 SYNE2 WASF2 MYOZ1 EMCN ABLIM3 SPPL2A TPR LMOD3 TNS1 GBE1 ARHGAP17 NEURL1B PABPC4 SPTAN1 WSB1 ZFP36L1 FERMT2 CLCN5 NFE2L1 PLA2G4C RPL32 ANXA3 ARPC2 DES PHF3 C3 GNG11 SLC36A2 COBLL1 SPEG TMEM38B APOBEC2 SF1 MDM2 ABCC5 MBP NRAP HIPK2 DENND2B GAS7 MFGE8 MUC3A CHD9 HLA-C PPP1R3A LRRFIP2 PHACTR2 JAG1 PRRX1 SHANK3 ANKRD36 SERPING1 ADCY4 CYTH1 NES RBFOX1 FRYL NEGR1 DAB2 RPL6 SAR1B FHOD3 ARHGAP10 BIN1 RPS25 BMP5 UQCRB MAP1LC3A SIX1 SCN4A CYB5R1 WARS1 MPHOSPH8 NEB PTPN3 STIM1 ALDOA JPH1 FBLN2 HIGD1B ADH1B BAZ2B NME3 EEF2 CRYBG3 IGFBP6 CCPG1 CTNNA3 USO1 ADSS1 ATP2B2 SEMA3C NAV1 ACTA2 PLEKHG3 MYL3 PFDN5 PTPRG AKAP9 RRBP1 ARHGEF17 EBF2 NDUFV1 EPAS1 TNKS2 MYO1B LIMA1 TNNI2 CREB5 PRRC2C NFIA TRIM55 RPS27 ARHGEF7 RBPMS SYNE1 SENP6 RIMKLB CLIP4 WIPI1 UVRAG EEF1A2 CHCHD3 RPS27A GLUL TJP1 RPS13 TBCD NNT ABRA SCARB2 MYL11 RPS12 TNFAIP2 HBB ZRANB2 ANKRD11 RHOBTB1 NOTCH2 ANKRD10 ITPR2 GGT7 ZEB2 RPS18 FLT1 ADGRF5 MYL1 SRSF5 TXLNB FGFR4 UBAC1 LAMB1 TPM1 LMOD2 FBXW7 MYO9A ODF2L KLF6 COL4A3 LILRB5 LRRC2 B2M MGP ATP8A1 AHI1 COL6A1 AHCYL1 VPS13A GAS6 PDLIM7 TMEM131L DOCK6 RPUSD4 COL4A4 ADAMTS10 COX7C HHATL RASA4 S100A6 CEP85L FZD4 COX6A2 TET2 MEF2C MT-ND5 PDE4DIP LDHA TRIM54 NHSL1 HLA-A DDX5 SLC25A4 PTPRM PLXND1 CAMK2D TGFBR2 JPH2 NDRG2 EEA1 RPL3 CERCAM BLTP1 PEAK1 RPS21 ATM EXOC6 SPARCL1 FKBP5 PER3 RBM25 APOE CLMN LMCD1 MBNL2 FAU TSC22D3 UNC13B MAP1B RNF144B MYOM3 PAX7 PKN2 LHFPL6 VIM EPS8 PTGIS SLN TLN2 CYP4B1 TPM2 MRTFB MYOT RNPS1 OAZ1 PGAM2 PACSIN2 MED28 LRRFIP1 PPP3CB MSS51 PTGDS DSE LDB2 COL1A2 FAP CTNND1 HTRA3 PCNT FILIP1 ANO5 AMPD1 DOCK9 RPL41 SPRY1 COL5A1 HSPB8 MLXIPL CDC37 CELF1 SH3D19 PPP1R12A PECAM1 CAST MT-ND4L BDH2 YBX3 TSC22D1 BEST3 FBP2 DCBLD2 UQCRC2 ADD3 TCEA3 RASAL2 RPS23 EGFLAM PPP2R3B ENGASE ESAM IGFBP4 RUFY3 CD59 COL5A2 RPL34 CCN5 ATP1B1 DCLK1 PERM1 BLCAP C10orf71 ARHGAP21 CBLB C1R DIAPH2 TCAP PCOLCE2 SLC38A3 EIF4G2 MYOZ3 CDH15 TIMP3 GMPR NFAT5 VCAN CCDC80 CLTCL1 UQCRQ LARS1 ACTN3 PAM PABPC1 ACTN4 MT-ND1 DIAPH1 NCOA3 CALD1 ACTB ARID5B ILF3 TAF1D CAP2 HSP90B1 AFDN MT-ND2 ZNF83 RPL10A COX5B CHCHD10 HADH MYH2 RPS14 DNM1 GPAT3 UTRN FNBP1L ITGA11 RPL13 PTK2 NHERF2 TRIO VPS8 MLXIP PALMD RPL18A HLA-E SLC7A6 TRIM56 SMTNL2 RPL35 TMEM131 FSTL1 KIF21A ILK SMURF2 PXDN CD34 TIAL1 GSN DAAM2 ASB2 RPL24 GPI ARPP19 USP54 MARK3 RYR3 SGCD KMT2E CDH13 KIAA1217 SRSF10 CFL2 PGM1 SMAD3 SLC16A12 YBX1 SMARCD3 IRAG1 CAVIN1 THBS4 CAPN3 FNIP1 CTNNB1 PCDH9 NDUFB9 AKAP13 PHKA1 ATP5MC2 DMTF1 MCAM LPIN1 RPL21 GPSM2 LENG8 CENPC IFI27 DDX17 COL5A3 GUCY1B1 DDR2 DEPTOR TMEM38A LIFR SVEP1 RPL37 FUS CMYA5 SETD5 CSDE1 PYGM COX7B RSRP1 LUC7L CAPN2 NPDC1 RAPGEF1 GREB1L SCML1 BOC RPL19 PRMT2 HNRNPH1 DPT CALCR AGAP2 RCSD1 RPS2 CACNA2D1 RPLP0 PNISR MDM4 CA3 SPTBN1 PIK3R3 PHTF2 DBN1 ADAMTS5 MT-CO2 CADM2 TNNT1 TTC14 LAMA5 PCM1 FGD2 C1orf21 TACC2 DICER1 SON NELFCD NDUFS7 BTG2 TCF4 CORO6 SPG7 TPM3 DAPK2 MICU1 RPS5 RPL37A MT-CYB UBE2G2 CARNS1 SPATS2L PDGFRA RBFOX2 CD55 MRC2 DAG1 PTPRA MS4A7 HERC2 KIF1B IFFO1 RBM24 PON2 CLK4 MYL6 MIA2 ATP5F1D FILIP1L IFITM3 MMP2 DLC1 CD99 SEC14L1 ASB8 RYR1 ARHGEF15 PNN ANXA2 HDAC7 ACE SMG5 POGZ CKM CPED1 EFEMP1 MRPS25 KIF1C GJC1 CELF2 SELENOP STX7 HLA-B MYH9 HRC COL4A2 ACTG1 SYNPO2 MS4A6A UBFD1 UGP2 CRIP2 MNAT1 PAPOLA LAMB2 REX1BD PABPN1 ID1 SAMHD1 PTEN CYTH4 SMTN SUN1 FRMD3 NID1 GYS1 JAK1 PKD1L1 PDK4 MAP2K6 MYL2 SLC25A36 NDUFB10 SLC1A3 TECRL RPS3A SYPL2 NFIC PFKM TNNI1 CXCL14 LPL RAD23A ART3 CNKSR3 BDP1 ROCK1 GSTM2 ADD1 CAVIN4 CIMIP2B SMG1 ZNF106 TGFBR3 ASPH DIP2A FOXN3 MLLT6 RPL36 GLG1 DOCK4 SLC16A10 F8 RPL13A IDH2 COL4A1 DST UBA2 VIT TNS2 TRIM73 COL12A1 HNRNPK ABCA5 CTTN ETS1 TBC1D8 RPS19 SH3PXD2B EIF4A2 CAMK2B CFLAR NUCLEOLIN PSTPIP2 JAK2 RPS8 CPM RCOR3 MAML2 LIMCH1 RC3H1 SLC7A2 SREK1 RGMA HSPB6 ANKRD44 NEXN RSRC2 PCSK7 LTBP4 ARHGEF12 CARD8 VPS13D NT5C2 NKTR BCL6 XIRP2 S100A4 PTPRB RPLP1 COL15A1 SF3A3 GPATCH8 MT-CO1 HADHB MYL12A PTP4A3 ACTN2 SESN1 COX7A1 CALCOCO1 SERPINF1 GAMT A2M TMED4 DGLUCY RPL39 MB HNRNPDL NPIPB5 LARP4 SLC20A2 TOMM7 EPB41L3 MYOZ2 MYOM2 MXRA8 PHLDB1 ABCA10 TAOK2 FCGRT STOM AXL SLMAP NOTCH4 ABI3BP MYBPC2 NFIB STAC3 RRAD TRIM22 ATP1A2 ADAM15 FADS3 AFF1 RPS6 FN1 PREX2 PPP3CC GTF3C1 RPS16 MTLN STAT3 NEDD4 TNXB TTN PPARGC1A NOVA1 TMSB4X OSBPL6 COX6C ICE2 MBNL1 STX16 CFH MEF2A EEF1D RPL28 NBEAL1 CACNB1 MFAP5 TBC1D4 ASB5 OLFML2B PID1 ABLIM1 OSBPL9 RPS3 ASB15 LMO7 MCF2L FXYD1 PALLD PODXL DDX46 MICAL1 TMEM259 ATP2B4 STAB1 RGS5 STARD9 RPS4X RNASE1 COX5A PFKFB2 RPS26 CCNL2 SELENOW EGLN1 PPM1B DCN ADAMTSL4 LSP1 HSPB1 SLC29A1 VPS13C MSI2 CALM1 ATP2A2 MT-ATP6 RPS15 CXCL12 TXNIP RPL23A PHKB JMJD1C KLC1 SLC1A7 DCBLD1 UBC TNNC1 ATP2B1 ENO3 CLIP1 FBN1 CLIC5 SACS PLAC9 NR3C1 IL17D ADAM33 CD74 CACNA1S GFPT2 ZEB1 AFAP1L1 ARPP21 NEDD9 CLDN5 SPTB GAS2 PI16 SRSF11 MT-ATP8 GSTK1 ERICH1 DGKZ AGL MYBPC1 AQP7 PATJ TUT4 PRKG1 CAV1 HSP90AB1 HOOK2 FGFR1 EIF1 HDAC4 COPS5 DLGAP4 GRIP2 LDB3 PLXDC1 CAND2 TBC1D12 ZBTB20 CALCOCO2 P4HA1 ANKRD23 DIPK2B PNRC1 COQ10A CPE ANKRD36C PKDCC MED14 BCLAF1 NBPF26 TNFSF10 SORBS1 SMOC2 MT-CO3 RACK1 OGT ZFP36L2 CILP ZNF493 HOOK3
Column: Table_2.xlsx-Figure_1F-gene

Paper: PMC11254692
